Paper: PMC4662459
Source: Rummagene, which extracts columns of genes from supplementary tables. Genes are given as human symbols even where the study used another organism, and not in the table's order.

Column: oncotarget-06-18845.nxml--Gene_at_breakpoint
Genes (5): RUNX1T1, MECOM, CBFB, SRCAP, KMT2A
